Gene lists read by software from the paper's tables and supplementary files (Rummagene). Names were converted to human gene symbols, whatever the organism studied; row order is not kept.

Genes (5): F7 F3 F2 ATP5PF F5
Column: fpsyg-12-705228.nxml--Unnamed_0
Caption: In the item analysis, the results for the IBCAP-T and PFS-T are shown in **Tables 3**  Item analysis, reliability evidence, and statistics for the interpretability of the IBCAP-T (N = 200)F1F2F3F4F5F6F7

Paper: PMC8368729
